Gene lists read by software from the paper's tables and supplementary files (Rummagene). Names were converted to human gene symbols, whatever the organism studied; row order is not kept.

Genes (11): CCL27, CCL7, HGF, IL13, IL6, MMP3, TNFRSF1A, TNFRSF1B, TNFSF10, TNFSF12, TNFSF13B
Column: 41598_2024_Article_63184.nxml-Table_4-Unnamed_0

Paper: PMC11148188
